Paper: PMC9898911 (part 4 of 12)
Gene lists read by software from the paper's tables and supplementary files (Rummagene). Names were converted to human gene symbols, whatever the organism studied; row order is not kept.

Column: 12915_2023_1516_MOESM6_ESM.xlsx-D1-Fresh-Gene_name
Caption: analyzed the proteome of tumoroids at two dates of tumoroid passage (D1 and D2), 179**6**  Additional file 6: Table 3. List of proteins in the Venn diagram representing proteins identified in Fresh, Frozen, and FrozenCell tumoroids at date 1 and date 2
Genes (2339): AARS1, AARS2, AASDHPPT, ABAT, ABCB10, ABCB6, ABCB7, ABCC1, ABCC11, ABCD3, ABCE1, ABCF1, ABCF2, ABHD11, ABHD14A, ABHD14B, ABHD16A, ABHD5, ABR, ACAA1, ACACA, ACAD11, ACAD8, ACAD9, ACADL, ACADM, ACADSB, ACADVL, ACAT1, ACAT2, ACBD3, ACE, ACLY, ACO1, ACO2, ACOT6, ACOT9, ACOX1, ACP2, ACSF2, ACSL1, ACSL3, ACSL4, ACSL5, ACSS1, ACSS2, ACTBL2, ACTG1, ACTN1, ACTN4, ACTR10, ACTR1A, ACTR1B, ACTR2, ACTR3, ADA, ADAM10, ADAR, ADD1, ADD3, ADGRG1, ADH4, ADI1, ADK, ADO, ADPGK, ADPRS, ADRM1, ADSS2, AEBP1, AFDN, AFG3L2, AGA, AGL, AGO1, AGO2, AGPS, AGR2, AGRN, AHCY, AHNAK, AHSA1, AIFM1, AIMP1, AIMP2, AK1, AK2, AKR1B1, AKR7L, ALAD, ALB, ALCAM, ALDH16A1, ALDH18A1, ALDH1A1, ALDH1A3, ALDH1L2, ALDH3A2, ALDH3B1, ALDH4A1, ALDH6A1, ALDH7A1, ALDH9A1, ALDOA, ALDOC, ALOX15B, ALPL, AMBP, AMDHD1, AMDHD2, AMPD2, AMPD3, ANGPTL2, ANK1, ANK2, ANKFY1, ANKRD22, ANP32A, ANXA1, ANXA11, ANXA2, ANXA3, ANXA4, ANXA5, ANXA6, ANXA7, ANXA8L1, ANXA9, AP1B1, AP1M1, AP1S1, AP2A1, AP2A2, AP2B1, AP2M1, AP3B1, AP3M1, APBB1, APEH, APEX1, API5, APMAP, APOA1, APOBR, APOE, APOO, APP, APPL1, APRT, AQR, ARAF, ARAP1, ARCN1, ARF4, ARF6, ARFGAP1, ARFGAP2, ARFGAP3, ARFGEF1, ARFIP1, ARFIP2, ARG2, ARHGAP1, ARHGAP18, ARHGDIA, ARHGEF2, ARL6IP5, ARL8B, ARMCX3, ARMH3, ARPC1A, ARPC1B, ARPC2, ARPC3, ARPC4, ARRB1, ARSA, ARVCF, ASAH1, ASCC3, ASNS, ASPH, ASPSCR1, ATAD3A, ATG4B, ATIC, ATL3, ATP13A1, ATP1A1, ATP1B1, ATP2A2, ATP2B1, ATP2B4, ATP2C1, ATP5F1A, ATP5F1B, ATP5F1C, ATP5F1D, ATP5MG, ATP5PB, ATP6AP1, ATP6AP2, ATP6V0A1, ATP6V0D1, ATP6V1A, ATP6V1B2, ATP6V1C1, ATP6V1D, ATP6V1E1, ATXN10, AUH, AUP1, B3GAT3, B3GNT3, B4GALT5, BAG3, BAG6, BAIAP2, BAK1, BAX, BCAM, BCAR1, BCAT1, BCAT2, BCKDHB, BCKDK, BCS1L, BDH1, BGN, BICD2, BID, BLMH, BLVRA, BLVRB, BMP1, BMP2K, BOLA2B, BPGM, BPI, BPNT1, BRK1, BSG, BST1, BTD, BUB3, BZW2, C1QBP, C1R, C1S, C2, C3, C5orf34, C8B, CA9, CAB39, CAD, CALD1, CALR, CAMK2D, CAMLG, CAND1, CANT1, CANX, CAP1, CAPG, CAPN1, CAPN2, CAPN5, CAPN6, CAPNS1, CAPS, CAPZA1, CAPZA2, CAPZB, CARMIL1, CARS1, CASK, CASP14, CASP6, CAST, CASTOR1, CAT, CAV1, CAVIN1, CAVIN3, CBFB, CBR3, CBR4, CBS, CC2D1A, CC2D1B, CCAR1, CCAR2, CCDC22, CCDC47, CCP110, CCT2, CCT3, CCT4, CCT5, CCT6A, CCT8, CD109, CD151, CD163, CD177, CD302, CD44, CD79A, CD82, CDC23, CDC37, CDC50A, CDC73, CDCP1, CDH1, CDH13, CDH3, CDIPT, CDK1, CDK4, CDK6, CDKN2AIP, CEACAM1, CELF1, CEP192, CERT1, CES5A, CFB, CFH, CFL1, CGN, CHCHD3, CHDH, CHID1, CHKB, CHL1, CHORDC1, CHP1, CIAO2B, CILP2, CKAP4, CKAP5, CKB, CKMT1A, CLDN3, CLEC11A, CLIC1, CLIC4, CLINT1, CLPB, CLSTN1, CLTA, CLTC, CLU, CLUH, CNBP, CNDP2, CNKSR1, CNN1, CNN3, CNOT1, CNOT12, CNOT3, CNOT9, CNP, CNPY2, CNPY4, COASY, COBLL1, COG1, COL12A1, COL14A1, COL15A1, COL1A1, COL1A2, COL3A1, COL4A1, COL5A2, COL6A1, COL6A3, COLGALT1, COMMD2, COMMD5, COMMD9, COMT, COMTD1, COPA, COPB1, COPB2, COPE, COPG1, COPG2, COPS2, COPS3, COPS4, COPS7A, COPS8, COQ5, COQ6, CORO1A, CORO1B, CORO1C, CORO7, COX4I1, COX5A, COX5B, COXFA4L2, CP, CPD, CPNE3, CPOX, CPSF1, CPSF2, CPSF3, CPSF6, CPT1A, CPT2, CRABP2, CRIP2, CRK, CRKL, CRNKL1, CROT, CRYAB, CRYBG1, CRYL1, CRYM, CS, CSDE1, CSE1L, CSNK1A1, CSNK1G1, CSNK2A1, CSNK2B, CSPG4, CSTB, CSTF1, CSTF2, CTBP1, CTBP2, CTH, CTNNA1, CTNNB1, CTNNBL1, CTNND1, CTPS1, CTPS2, CTSA, CTSB, CTSC, CTSD, CTSL, CTSZ, CTTN, CUL1, CUL2, CUL3, CUTA, CWC15, CWC27, CYB5R3, CYBB, CYBC1, CYBRD1, CYC1, CYP1B1, CYP2J2, CYP2R1, CYP4F22, CYP51A1, CYRIB, DAD1, DAG1, DARS1, DAZAP1, DBN1, DBNL, DBT, DCAF1, DCAF8, DCPS, DCTN1, DCTN2, DCTN4, DCTPP1, DCXR, DDAH1, DDAH2, DDB1, DDHD2, DDOST, DDT, DDX1, DDX17, DDX19A, DDX21, DDX23, DDX27, DDX39A, DDX39B, DDX3X, DDX46, DDX47, DDX5, DDX50, DDX6, DDX60, DECR2, DEGS2, DERL1, DES, DGAT1, DHCR7, DHODH, DHRS1, DHRS13, DHRS2, DHRS7, DHX15, DHX30, DHX36, DHX58, DHX9, DIAPH1, DIP2B, DIS3, DKC1, DLAT, DLD, DLG1, DLST, DMBT1, DMD, DNAJB1, DNAJB11, DNAJB2, DNAJC10, DNAJC11, DNAJC13, DNAJC6, DNAJC7, DNASE1L1, DNM1L, DNM2, DNMT1, DNPEP, DOCK1, DOCK5, DOCK9, DOHH, DPM1, DPP3, DPP4, DPP7, DPY19L3, DPYD, DPYSL2, DRG2, DSC1, DSG2, DSP, DSTN, DUT, DYNC1H1, DYNC1I2, DYNLT3, DYRK1B, DYRK3, ECE1, ECH1, ECHDC1, ECHDC2, ECHS1, ECI1, ECPAS, EDC4, EDIL3, EEA1, EEF1B2, EEF1D, EEF1E1, EEF1G, EEF2, EEF2K, EEFSEC, EFCAB8, EFEMP1, EFEMP2, EFL1, EFTUD2, EGFR, EHD1, EHD2, EHD4, EHHADH, EHMT2, EIF2AK2, EIF2B2, EIF2B4, EIF2S1, EIF2S2, EIF2S3, EIF3A, EIF3B, EIF3D, EIF3E, EIF3F, EIF3G, EIF3I, EIF3K, EIF3L, EIF3M, EIF4A1, EIF4A2, EIF4A3, EIF4B, EIF4EBP3, EIF4G1, EIF4G2, EIF4G3, EIF4H, EIF5A, EIF6, ELAC2, ELANE, ELAVL1, ELL, ELMO2, ELMO3, ELOB, ELOVL1, ELP3, EMC1, EMC2, EMC6, EMD, EMILIN1, EML2, EML3, EML4, ENAH, ENDOD1, ENO1, ENO2, ENPP1, ENTPD3, EOGT, EPB41L2, EPCAM, EPHA1, EPHA2, EPHB3, EPHX1, EPHX2, EPM2AIP1, EPPK1, EPRS1, EPS15, EPS8, EPS8L1, EPS8L2, EPX, ERAP1, ERC1, ERGIC1, ERGIC3, ERH, ERLEC1, ERLIN2, ERMP1, ERO1A, ERP29, ERP44, ESD, ESRP1, ESYT1, ESYT2, ETF1, ETFA, ETFB, ETFDH, ETHE1, EVPL, EWSR1, EXOC1, EXOC3, EXOC4, EXOC5, EXOC6B, EXOC7, EXOSC10, EXOSC2, EXOSC3, EXOSC6, EZR, F11, F13A1, F2, FA2H, FAAH, FABP3, FABP4, FADS2, FAF2, FAH, FAM110A, FAM114A1, FAM120A, FAM234A, FAM91A1, FARSA, FARSB, FASN, FASTKD4, FAT1, FAT2, FBL, FBLIM1, FBLL1, FBLN1, FBLN2, FBLN5, FBN1, FBP1, FBXL8, FBXO2, FBXO3, FBXO7, FCSK, FDFT1, FDPS, FDX1, FDXR, FECH, FERMT2, FERMT3, FGB, FGG, FGL2, FH, FHOD1, FIS1, FKBP10, FKBP15, FKBP1A, FKBP4, FLII, FLNA, FLNB, FLNC, FLOT1, FMOD, FMR1, FN1, FN3KRP, FOCAD, FOLH1, FOLR1, FRMD8, FRRS1, FSCN1, FTH1, FUBP1, FUBP3, FUCA1, FXR1, FZD7, G3BP1, G6PD, GAA, GABPA, GAK, GAL3ST2, GALE, GALK1, GALK2, GALNS, GALNT2, GALNT6, GALT, GAN, GANAB, GAPVD1, GARIN1B, GARS1, GATAD2B, GBA1, GBA2, GBE1, GBF1, GBP6, GC, GCAT, GCLC, GCN1, GDI1, GDI2, GDPD3, GEMIN5, GET3, GFM1, GFPT1, GFRA2, GFUS, GGACT, GGCX, GGH, GGT5, GGT6, GHITM, GIPC1, GIT1, GK, GLB1, GLB1L, GLG1, GLO1, GLRX3, GLUD1, GLUL, GMDS, GMFB, GMPPA, GMPPB, GMPS, GNA11, GNA13, GNAI2, GNAI3, GNAQ, GNAS, GNB1, GNE, GNG12, GNL1, GNS, GOLGA2, GOLGA3, GOLGA4, GOLGA5, GOLGA7B, GOLGB1, GOLM2, GOLPH3L, GOLT1B, GON7, GORASP1, GORASP2, GOT1, GOT2, GPAA1, GPC6, GPD1L, GPD2, GPHN, GPI, GPNMB, GPRC5C, GPRC5D, GPX1, GRB2, GRB7, GRHPR, GRIPAP1, GRN, GRWD1, GSDMD, GSK3A, GSK3B, GSN, GSPT1, GSR, GSS, GSTO1, GSTP1, GTF2I, GTPBP4, GUK1, GUSB, GYS1, GZMB, H2AC18, H6PD, HACD3, HACE1, HACL2, HADH, HADHA, HADHB, HAPLN1, HAPLN3, HARS1, HAT1, HCLS1, HDAC6, HDGF, HDLBP, HECA, HECTD3, HELZ2, HEXA, HEXB, HGS, HGSNAT, HIBCH, HIP1, HIP1R, HK1, HK2, HLA-DQB2, HMCN1, HMGCL, HMGCS1, HMOX1, HMOX2, HNRNPA2B1, HNRNPA3, HNRNPAB, HNRNPC, HNRNPD, HNRNPF, HNRNPH1, HNRNPH2, HNRNPH3, HNRNPK, HNRNPL, HNRNPM, HNRNPR, HNRNPU, HNRNPUL1, HNRNPUL2, HOOK3, HP1BP3, HPCAL1, HPRT1, HS1BP3, HSD11B1, HSD17B10, HSD17B12, HSD17B4, HSDL1, HSDL2, HSP90AA1, HSP90AB1, HSP90B1, HSPA1L, HSPA4, HSPA4L, HSPA5, HSPA8, HSPA9, HSPB1, HSPB6, HSPB8, HSPBP1, HSPD1, HSPE1, HSPG2, HSPH1, HTATIP2, HTRA1, HUWE1, HYI, HYOU1, IARS1, IARS2, ICAM1, IDE, IDH1, IDH2, IDH3A, IDH3B, IDH3G, IFI44L, IGBP1, IGF2R, IGFALS, IGFBP2, IGFBP4, IGFBP5, IGFBP7, IGSF3, IGSF8, ILF2, ILF3, ILK, ILKAP, IMMT, IMPA1, IMPDH2, INPP4A, INPP5K, INTS10, INTS2, IPO4, IPO5, IPO7, IQGAP1, IQGAP2, IRAK4, IREB2, IRF3, ISG15, ITGA1, ITGA2, ITGA3, ITGA5, ITGA6, ITGAM, ITGAV, ITGB1, ITGB2, ITGB4, ITM2B, ITPR1, ITPR3, IVL, IVNS1ABP, JAK2, JMJD7, JUP, KARS1, KCNAB2, KCTD12, KDM1A, KHDRBS1, KHSRP, KIAA1217, KIAA2013, KIF13B, KIF5B, KIFC1, KLC4, KLK5, KNG1, KPNA3, KPNA4, KPNB1, KRT10, KRT14, KRT18, KRT75, KRT80, KRT86, KTN1, L1CAM, L2HGDH, LACTB2, LAD1, LAMA1, LAMA3, LAMA4, LAMB1, LAMB2, LAMB3, LAMC1, LAMC2, LAMP1, LAMP2, LAP3, LARP1, LARS1, LASP1, LBP, LCP1, LDHA, LDHB, LDHD, LDLR, LEMD2, LETM1, LGALS1, LGALS3, LGALS8, LGALS9, LGALSL, LGMN, LHPP, LIG3, LIMA1, LIMD1, LIN7C, LIPA, LIPG, LLGL1, LLGL2, LMAN1, LMAN2, LMNA, LMNB1, LMNB2, LMO7, LNPEP, LONP1, LONP2, LOXL2, LOXL3, LPCAT2, LPL, LPP, LRBA, LRG1, LRP1, LRP2, LRPAP1, LRPPRC, LRRC40, LRRC47, LRRC59, LRRC8A, LRRFIP1, LSG1, LSM3, LSM8, LSR, LSS, LTA4H, LTBP2, LTBP4, LTF, LUC7L3, LYN, LYPD3, M6PR, MACF1, MACROD1, MACROH2A1, MAGT1, MAMDC2, MAN2A1, MAN2B1, MAN2C1, MANBA, MAOA, MAOB, MAP1B, MAP1S, MAP2K3, MAP3K20, MAP4, MAP4K4, MAPK1, MAPK14, MAPKAPK3, MAPKAPK5, MARCKS, MARK3, MAT2A, MAT2B, MATN4, MATR3, MAVS, MBLAC2, MBOAT7, MCCC1, MCM2, MCM3, MCM4, MCM6, MCM7, MCU, MDH1, MDH2, ME1, ME2, MECR, MELTF, MEMO1, MET, METAP2, METTL26, MFGE8, MFN2, MFSD6, MGAM, MGAT1, MGP, MGST1, MGST3, MIA2, MICAL1, MICAL2, MKRN2, MLEC, MME, MMP13, MMP14, MMP2, MMP9, MMRN2, MMS19, MNDA, MOGS, MON2, MOV10, MPI, MPO, MPRIP, MPST, MRC2, MRI1, MROH1, MRPL23, MRPL39, MRPL4, MRPS27, MRPS34, MRPS9, MSH2, MSMO1, MSN, MT-CO2, MTA2, MTAP, MTARC2, MTCH1, MTCH2, MTDH, MTHFD1, MTHFD1L, MTM1, MTMR9, MTOR, MTX1, MUC5B, MVD, MVP, MYBBP1A, MYD88, MYEF2, MYG1, MYH10, MYH11, MYH14, MYH7, MYH9, MYL6, MYL9, MYLK, MYO19, MYO1B, MYO1C, MYO1D, MYO5A, MYO5B, MYO6, MYOF, NAA10, NAA15, NAA25, NAE1, NAGA, NAGK, NAGLU, NAGPA, NAMPT, NANS, NAP1L1, NAPA, NAPRT, NARS1, NASP, NAT10, NBAS, NBEAL2, NCAPD2, NCAPG, NCAPH, NCBP1, NCCRP1, NCK1, NCKAP1, NCKIPSD, NCLN, NCOA5, NCSTN, NDOR1, NDRG1, NDRG2, NDUFA10, NDUFA12, NDUFA13, NDUFA2, NDUFA9, NDUFB10, NDUFB4, NDUFB7, NDUFB8, NDUFC2, NDUFS1, NDUFS2, NDUFS3, NDUFS8, NDUFV1, NDUFV2, NECTIN1, NECTIN2, NECTIN4, NEDD4, NEK9, NELFB, NES, NFIB, NFKB1, NFKB2, NFS1, NHERF1, NHERF2, NIBAN1, NIBAN2, NID1, NID2, NIPSNAP1, NIPSNAP2, NIT1, NIT2, NLRX1, NME1, NME2, NMRAL1, NMT1, NNT, NOB1, NOL6, NONO, NOP2, NOP56, NOP58, NPC1, NPEPL1, NPEPPS, NPM1, NPNT, NQO1, NRDC, NRM, NRP1, NRP2, NSDHL, NSF, NSFL1C, NSUN2, NT5C2, NT5DC2, NUB1, NUCB1, NUCB2, NUCLEOLIN, NUDC, NUDCD1, NUDT21, NUDT3, NUMA1, NUP107, NUP155, NUP160, NUP188, NUP205, NUP35, NUP43, NUP54, NUP93, NUP98, NXN, OAS1, OAS2, OAS3, OAT, OCIAD1, OGA, OGDH, OGFR, OPA1, OPTN, OS9, OSBPL3, OSBPL5, OSBPL8, OSGEP, OSTM1, OTUB1, OXCT1, OXSR1, P2RX7, P3H1, P3H3, P4HA1, P4HA2, P4HB, PA2G4, PAAF1, PABPC1, PABPN1, PACSIN2, PACSIN3, PADI1, PADI2, PAFAH1B1, PAFAH1B2, PAFAH1B3, PAICS, PAK2, PAK4, PALLD, PALM2AKAP2, PAPSS1, PARK7, PARP1, PARP12, PARP14, PARP3, PARP6, PARVA, PAXX, PBDC1, PBXIP1, PC, PCBD1, PCCA, PCCB, PCDH12, PCK2, PCMT1, PCNA, PCOLCE, PCYOX1, PCYOX1L, PCYT1A, PDCD10, PDCD4, PDCD6, PDCD6IP, PDE12, PDF, PDGFRB, PDHA1, PDHB, PDIA3, PDIA4, PDIA5, PDIA6, PDK3, PDLIM1, PDLIM4, PDLIM5, PDP1, PDS5A, PDXDC1, PDXK, PEA15, PEBP1, PECAM1, PELP1, PEPD, PERP, PES1, PEX11B, PEX5, PFAS, PFKL, PFKM, PFKP, PGAM5, PGD, PGGHG, PGK1, PGLS, PGM1, PGM2, PGM3, PGM5, PGRMC1, PGRMC2, PHB1, PHB2, PHF5A, PHLPP2, PHPT1, PI4K2A, PI4KA, PIGK, PIGR, PIGS, PIN1, PIP, PIP4K2C, PIR, PITHD1, PITPNA, PITRM1, PKN1, PKN2, PKP3, PLA2G3, PLA2G4A, PLA2G4E, PLA2G7, PLAA, PLAT, PLCB3, PLCD1, PLD2, PLD3, PLEC, PLEKHA6, PLEKHS1, PLG, PLIN2, PLIN3, PLIN4, PLOD1, PLOD2, PLOD3, PLRG1, PLS3, PLSCR1, PLSCR3, PLXNB2, PM20D1, PML, PMM2, PMPCA, PMPCB, PMVK, PNKP, PNMT, PNN, PNP, PNPO, PODN, POFUT2, POGLUT1, POGLUT3, POLDIP2, POLDIP3, POLR1A, POLR1B, POLR2A, POLR2B, POLR2H, POR, PORCN, POSTN, PPA1, PPAT, PPCS, PPFIA1, PPFIBP1, PPFIBP2, PPIA, PPL, PPM1A, PPM1F, PPOX, PPP1CB, PPP1CC, PPP1R13L, PPP2R1A, PPP2R2A, PPP2R5D, PPP2R5E, PPP3CB, PPP4R1, PPP5C, PPP6R3, PPT1, PRCP, PRDX1, PRDX2, PRDX3, PRDX4, PRDX5, PRDX6, PREB, PRELP, PREP, PRICKLE2, PRKAA1, PRKAR1A, PRKAR2A, PRKCD, PRKCI, PRKCSH, PRMT1, PRMT5, PRMT7, PRNP, PROCR, PROM2, PROS1, PRPF19, PRPF31, PRPF6, PRPF8, PRPS1, PRPSAP1, PRRC1, PRXL2A, PSAP, PSAT1, PSMA1, PSMA2, PSMA3, PSMA5, PSMA6, PSMA7, PSMB1, PSMB10, PSMB2, PSMB3, PSMB4, PSMB5, PSMB6, PSMB9, PSMC1, PSMC2, PSMC3, PSMC4, PSMC5, PSMD1, PSMD11, PSMD12, PSMD13, PSMD14, PSMD2, PSMD3, PSMD5, PSMD7, PSMD8, PSMD9, PSME1, PSME2, PSME3, PSME4, PSMG1, PSPC1, PSPH, PTBP1, PTGES2, PTGFRN, PTGIS, PTGR1, PTGR2, PTGR3, PTK7, PTMA, PTPA, PTPN1, PTPN11, PTPN12, PTPN23, PTPN6, PTPRF, PTPRK, PTPRZ1, PUF60, PUM3, PVR, PXDN, PYCR1, PYCR3, PYGB, PYGL, QARS1, QKI, QPCTL, QSOX1, QSOX2, RAB10, RAB11FIP1, RAB14, RAB18, RAB21, RAB27A, RAB2A, RAB34, RAB35, RAB3GAP1, RAB3GAP2, RAB3IL1, RAB43, RAB4A, RAB4B, RAB5A, RAB5B, RAB5C, RAB6A, RAB7A, RAB8A, RAB8B, RABAC1, RABEPK, RABGGTA, RABIF, RABL6, RAC1, RACK1, RAD21, RAD23A, RAD23B, RAD50, RALB, RALY, RAN, RANBP1, RANBP2, RAP1B, RAP1GDS1, RARS1, RASA1, RASA4B, RAVER1, RBBP4, RBM10, RBM12, RBM14, RBM15, RBM25, RBM3, RBM39, RBM47, RBM8A, RBMX, RBP4, RBPJ, RCC1, RCC2, RCN1, RCN3, REL, RELA, RELCH, RELL1, RETSAT, RFTN1, RHOA, RIGI, RILPL1, RIN1, RING1, RIOX1, RIOX2, RIPK3, RNASE4, RNASEL, RNF170, RNF213, RNH1, RNLS, RNPEP, RO60, ROCK2, RPAP1, RPE, RPL10A, RPL12, RPL13, RPL13A, RPL14, RPL15, RPL18, RPL18A, RPL19, RPL21, RPL22, RPL23, RPL23A, RPL24, RPL27, RPL27A, RPL3, RPL30, RPL35, RPL5, RPL6, RPL7, RPL7A, RPL8, RPL9, RPLP0, RPLP2, RPN1, RPN2, RPRD1B, RPS10, RPS11, RPS12, RPS13, RPS14, RPS15A, RPS18, RPS2, RPS20, RPS21, RPS26, RPS28, RPS3, RPS3A, RPS4X, RPS5, RPS6, RPS7, RPS8, RPSA, RRAS, RRAS2, RRBP1, RRM1, RRP12, RRP9, RRS1, RSAD2, RSL1D1, RTCA, RTCB, RTKN, RTN4, RTRAF, RUFY1, RUSF1, RUVBL1, RUVBL2, RWDD4, S100A1, S100A11, S100A12, S100A14, S100A16, S100A2, S100A8, S100A9, SACK1H, SACM1L, SAFB2, SAMD9L, SAMHD1, SAMM50, SAR1A, SARDH, SARS1, SART3, SBDS, SBF1, SBNO2, SBSPON, SCAMP2, SCAMP3, SCARB2, SCEL, SCPEP1, SCRIB, SCRN2, SDHA, SDHB, SEC11A, SEC11C, SEC13, SEC14L4, SEC16A, SEC22B, SEC23A, SEC23B, SEC23IP, SEC24A, SEC24B, SEC24C, SEC31A, SEC61A1, SEC61B, SEL1L, SELENBP1, SELENOM, SELENOT, SEMA3C, SEPHS1, SEPTIN10, SEPTIN11, SEPTIN2, SEPTIN7, SEPTIN8, SEPTIN9, SERBP1, SERPINB1, SERPINB10, SERPINB5, SERPINB8, SERPINB9, SERPINC1, SERPINH1, SET, SETD3, SF1, SF3A3, SF3B1, SF3B2, SF3B3, SFN, SFPQ, SFXN1, SFXN3, SGSH, SGTA, SH3BGRL3, SH3BP1, SH3GLB1, SH3GLB2, SHMT1, SHMT2, SHPK, SHTN1, SIGLEC1, SIGMAR1, SIL1, SIPA1, SIRT5, SKIC2, SKP1, SLC12A2, SLC12A9, SLC1A5, SLC25A1, SLC25A10, SLC25A11, SLC25A12, SLC25A13, SLC25A20, SLC25A24, SLC25A3, SLC25A4, SLC25A5, SLC27A1, SLC27A3, SLC27A4, SLC29A1, SLC2A1, SLC2A4, SLC30A7, SLC3A2, SLC44A1, SLC45A2, SLC4A1, SLC5A6, SLC75A1, SLK, SLPI, SLTM, SMARCA2, SMARCA4, SMARCA5, SMARCC2, SMARCD2, SMC1A, SMC2, SMC3, SMPD1, SMPD2, SMPDL3A, SMTN, SMU1, SMUG1, SNAP23, SNAPIN, SND1, SNRNP200, SNRNP70, SNRPA1, SNRPD1, SNRPD2, SNRPD3, SNRPG, SNTB1, SNTB2, SNU13, SNX1, SNX18, SNX2, SNX27, SNX3, SNX4, SNX6, SNX7, SOAT1, SOD1, SOD2, SOD3, SORBS1, SORBS2, SORT1, SPAG9, SPARC, SPINT1, SPNS1, SPON1, SPR, SPRYD4, SPTAN1, SPTB, SPTBN1, SPTBN2, SPTLC1, SPTLC2, SQOR, SQSTM1, SRBD1, SRC, SREK1, SRI, SRP68, SRPRA, SRPRB, SRPX, SRRM2, SRRT, SRSF1, SRSF10, SRSF2, SRSF3, SRSF7, SRSF9, SSB, SSH3, SSR4, SSRP1, SSU72, ST13, ST14, ST3GAL1, ST6GAL1, STAB1, STAG1, STARD10, STAT1, STAT2, STAT3, STAT5A, STAT6, STAU1, STEAP2, STIM1, STIP1, STOM, STOML2, STRAP, STRN, STRN3, STT3A, STT3B, STUB1, STX10, STX4, STX7, STXBP2, SUB1, SUCLA2, SUCLG2, SUGT1, SULT1A1, SULT2B1, SUMO1, SUN1, SUN2, SUOX, SUPT16H, SUPT5H, SURF4, SUSD2, SWAP70, SYNCRIP, SYNE2, SYNJ2BP, SYNM, SYNPO, SYNPO2, SYTL1, SYVN1, TAB1, TAGLN, TAGLN2, TAP1, TAPBP, TARDBP, TARS1, TARS2, TAX1BP3, TBC1D9B, TBCA, TBCC, TBCD, TBCE, TBL2, TBXAS1, TCAF2, TCEA1, TCERG1, TCIRG1, TCP1, TECR, TEP1, TES, TEX10, TF, TFCP2, TFPI2, TFPT, TFRC, TGFBI, TGFBR3, TGM2, THADA, THBS1, THBS2, THOC6, THOP1, THRAP3, THUMPD1, THY1, TICRR, TIMM10B, TIMM21, TIMM29, TIMM44, TIMM8A, TIMM8B, TIMMDC1, TIMP1, TIMP3, TINAGL1, TJP1, TJP2, TJP3, TKFC, TKT, TLN1, TLN2, TM9SF1, TM9SF2, TM9SF3, TM9SF4, TMED2, TMED4, TMED5, TMED7, TMED9, TMEM132B, TMEM160, TMEM256, TMEM33, TMEM43, TMEM87A, TMEM91, TMLHE, TMOD2, TMPO, TMPRSS11E, TMT1A, TMX1, TNC, TNFAIP2, TNPO1, TNPO3, TNRC6B, TNS1, TNXB, TOM1, TOM1L2, TOMM22, TOMM70, TOP1, TOP2B, TOR1AIP1, TPBG, TPD52L2, TPI1, TPM1, TPM3, TPM4, TPMT, TPP1, TPP2, TPR, TPT1, TRA2A, TRA2B, TRADD, TRAP1, TRAPPC11, TRAPPC3, TRAPPC4, TRIM29, TRIOBP, TRIP10, TRIP12, TRRAP, TSLIG3B, TST, TSTD1, TTC38, TTLL12, TUBA4A, TUBB, TUBB4A, TUBB4B, TUBB6, TUBGCP3, TUFM, TWF1, TWF2, TXNDC5, TXNL1, TXNRD1, TYMS, U2AF1, U2AF2, U2SURP, UBA1, UBA2, UBA3, UBA6, UBA7, UBE2K, UBE2L6, UBE2M, UBE2O, UBE2S, UBE2V1, UBE2Z, UBE4B, UBL4A, UBQLN1, UBR4, UBR5, UBTF, UBXN1, UBXN4, UCHL5, UFD1, UFL1, UGDH, UGGT1, UGP2, UHRF1, UMPS, UNC119B, UNC45A, UPF1, UPF2, UPP1, UQCR10, UQCRB, UQCRC1, UQCRC2, UQCRFS1, UQCRH, UQCRQ, UROD, USO1, USP10, USP14, USP24, USP4, USP47, USP5, USP9X, UTRN, VAMP3, VARS1, VASN, VASP, VAT1, VCAN, VCL, VCP, VDAC1, VDAC2, VIL1, VIM, VNN1, VPS11, VPS13C, VPS18, VPS26A, VPS26B, VPS26C, VPS28, VPS29, VPS33A, VPS35, VPS45, VPS4B, VPS51, VWA1, VWA2, VWA8, WARS1, WASF2, WASHC4, WASHC5, WASL, WDFY1, WDR1, WDR11, WDR18, WDR26, WDR43, WDR45, WDR6, WFS1, WLS, WNT5A, XAB2, XDH, XPNPEP1, XPO1, XPO4, XPO7, XRCC5, XRCC6, XRN2, YARS1, YARS2, YBX1, YBX3, YES1, YWHAB, YWHAE, YWHAG, YWHAH, YWHAQ, YWHAZ, ZC3HAV1, ZDHHC2, ZFPL1, ZNF185, ZNF326, ZNF428, ZPR1, ZW10, ZYX
